Paper: PMC7042182
Source: Rummagene, which extracts columns of genes from supplementary tables. Genes are given as human symbols even where the study used another organism, and not in the table's order.

Column: Table_2.docx-0-Gene_symbol; Table_1.docx-0-Gene_symbol
Caption: using GSE82152 and E-MTAB-5151 as control group were summarized in Supplementary Tables S1 and **S2**  The results of differential expression analysis of YY1, CEBPB, HAVCR2, LGALS9, MTOR, RPS6, RPS6KB1, and RPS6KB2 using GSE82152 and E-GEOD-69901 as control group and experimental group, respectively  Click here for additional data file
Genes (8): CEBPB HAVCR2 LGALS9 MTOR RPS6 RPS6KB1 RPS6KB2 YY1

Column: fbioe-08-00101.nxml--Interacting_B
Caption: expressed TFs might regulate the promoter regions of ADRB2, LGALS9, PECAM1, HAVCR2, and LRP1 (**Table 2**)  Transcription factors enrichment analysis of ADRB2, LGALS9, PECAM1, HAVCR2, and LRP1ELK1SP1RREB1MZF1YY1CEBPBAHRARNTSRFGATA1
Genes (9): ADRB2 CD38 CD44 CD47 HAVCR2 LRP1 SLC1A5 SORL1 VEGFB

Column: fbioe-08-00101.nxml--TF
Genes (10): AHR ARNT CEBPB ELK1 GATA1 MZF1 RREB1 SP1 SRF YY1
